Paper: PMC7694776
Source: Rummagene, which extracts columns of genes from supplementary tables. Genes are given as human symbols even where the study used another organism, and not in the table's order.

Column: biomedicines-08-00481.nxml--Gene_Product
Genes (5): NAPEPLD, FAAH, PTGS2, RPL19, NAAA
